Paper: PMC10791569
Source: Rummagene, which extracts columns of genes from supplementary tables. Genes are given as human symbols even where the study used another organism, and not in the table's order.

Column: mmc1.xls-Sheet1-Genes
Genes (240): ACSL1, ACSL3, ACSL4, ACSL5, ACSL6, ADD1, AIFM2, AIFM3, AKR1C1, AKR1C2, AKR1C3, ALOX15, ANKH, ANXA1, APP, ATF3, ATG5, ATG7, AVPR1A, BACH1, BAK1, BAX, BCAP31, BCL10, BCL2L1, BCL2L10, BCL2L11, BCL2L2, BGN, BID, BIK, BIRC3, BMF, BMP2, BNIP3L, BRCA1, BTG2, BTG3, CASP1, CASP2, CASP3, CASP4, CASP5, CASP6, CASP7, CASP8, CASP9, CAV1, CBS, CCNA1, CCND1, CCND2, CD14, CD2, CD38, CD44, CD69, CDC25B, CDK2, CDKN1A, CDKN1B, CFLAR, CHMP2A, CHMP2B, CHMP3, CHMP4A, CHMP4B, CHMP4C, CHMP5, CHMP6, CHMP7, CISD1, CLU, COQ2, CP, CREBBP, CTH, CTNNB1, CYBB, CYCS, CYLD, DAP, DAP3, DCN, DDIT3, DFFA, DIABLO, DNAJA1, DNAJC3, DNM1L, DPP4, DPYD, EBP, EGR3, ELANE, EMP1, ENO2, ERBB2, ERBB3, EREG, ETF1, F2, F2R, FADD, FAS, FASLG, FDFT1, FDXR, FEZ1, FTH1, FTL, FTMT, GADD45A, GADD45B, GCH1, GCLC, GCLM, GNA15, GPX1, GPX3, GPX4, GSDMD, GSDME, GSN, GSR, GSS, GSTM1, GUCY2D, GZMB, H1-0, HGF, HMGB1, HMGB2, HMGCR, HMOX1, HSPB1, IER3, IFITM3, IFNB1, IFNGR1, IGF2R, IGFBP6, IL18, IL1A, IL1B, IL6, IREB2, IRF1, IRF2, ISG20, JUN, KRT18, LEF1, LGALS3, LMNA, LPCAT3, LUM, MADD, MAP1LC3A, MAP1LC3B, MAP1LC3C, MCL1, MGMT, MLKL, MMP2, NCOA4, NEDD9, NEFH, NOX1, NOX4, PAK1, PCBP1, PCBP2, PDCD4, PDGFRB, PEA15, PHKG2, PLAT, PLCB2, PLPPR4, PMAIP1, POR, PPP2R5B, PPP3R1, PPT1, PRF1, PRNP, PSEN1, PSEN2, PTK2, RARA, RELA, RETSAT, RHOB, RHOT2, RIPK1, RIPK3, RNASEL, ROCK1, SAT1, SAT2, SATB1, SC5D, SLC11A2, SLC1A5, SLC20A1, SLC38A1, SLC39A14, SLC39A8, SLC3A2, SLC40A1, SLC7A11, SMAD7, SOD1, SOD2, SPTAN1, SQSTM1, STEAP3, TAP1, TF, TFRC, TGFB2, TGFBR3, TIMP1, TIMP2, TIMP3, TLR3, TNF, TNFRSF12A, TNFSF10, TOP2A, TP53, TP63, TSPO, TXNIP, TXNRD1, VDAC2, VDAC3, WEE1, XIAP

Column: mmc3.xlsx-primers_for_qPCR-Gene_name
Genes (18): ALOX5, CCL2, CDKN2A, CXCL1, CXCL10, CXCL2, CXCL8, FECH, FTH1, FTL, IL6, LPCAT3, MMP12, MMP9, NCOA4, POR, SERPINE1, TP53
